Paper: PMC3570049
Source: Rummagene, which extracts columns of genes from supplementary tables. Genes are given as human symbols even where the study used another organism, and not in the table's order.

Column: v1.xml-Table_3-Gene
Genes (6): IL10, SLAMF1, IL12RB1, IL12B, CD46, IL2
